Paper: PMC10352330 (part 2 of 6)
Source: Rummagene, which extracts columns of genes from supplementary tables. Genes are given as human symbols even where the study used another organism, and not in the table's order.

Column: 41467_2023_39990_MOESM6_ESM.xlsx-Fig_4f-Unnamed_4
Genes (2046): NDEL1 ZSWIM7 C2CD3 ANO10 SUV39H2 MYL12A EPOR DNAJC9 MLLT10 MCM3 TRMO IMMP1L LONRF1 TM2D3 AP3S1 IP6K1 ARHGEF7 PPP1R3E SPOP SLC16A7 TMEM65 TBC1D23 NCOA5 PSMA5 TIPARP HP1BP3 VPS26C L3HYPDH YWHAZ SLC4A7 ARMC5 ARMC1 PTGES3 FARS2 AKTIP C9orf43 RNF34 BTBD7 SHARPIN ARSG DHTKD1 KLF6 GGH TOMM40 VDAC2 FBXL17 NACA MALT1 CUL3 CNTRL E2F3 AGBL5 GEN1 ANKRD17 FAM161A FAM177A1 LARP4 GRK4 DSN1 HTD2 GPBP1 UPF3A LMBR1 ADORA2A CERS5 DHX35 FAR1 HSPA13 ZDHHC17 LMBR1L STK10 MATCAP1 ZNF524 DOLPP1 PPIP5K2 MSL2 DNAJC27 ATF2 CD164 RAB8A TCEANC USP34 MTMR6 POLQ YPEL5 CTBS PLEKHF2 ACTR1A UNK YY1AP1 RSU1 KBTBD2 ORC3 NCOA2 CERT1 SARAF ETF1 DAD1 RBM6 SYPL1 EOGT SLC39A8 PPP2R5C ZMYM2 NDUFA5 FAM168B ZCCHC2 CHD1 NUFIP2 ATP13A1 PLK3 KCTD20 ZNF33A ESYT1 SEMA4F KIFBP EML6 KPNB1 MED19 USPL1 DIPK2A AFF1 MARK3 FAM168A NAA80 GPSM3 FAM216A ACD MS4A1 SPCS1 SIRT2 RANBP9 ATF7 SLC60A2 CACUL1 ZBTB5 SENP1 DNAJC24 NUDT15 SPATC1L SRRM1 FAM222B MGLL XRCC3 TASOR MTFR1 CD37 KPNA1 PRRC2C LMBRD1 TUT1 MEPCE CLASP2 EGLN1 TET2 ATXN3 CNDP2 LAPTM4A DNM2 RNF31 RPA3 INO80 RUMY3 DBP OSBPL8 C14orf93 TIPRL PHIP NPEPPS MOB3A DIMT1 SESN1 WRNIP1 DHX9 SNRPA ALDH6A1 SLC35E3 UBE3C TOMM20 SENP2 MARK2 SLC39A10 RSRC1 ATL3 FKBP3 NR1D2 SNX14 TTK COX18 TMEM131 RAB5IF HSPH1 VDAC1 ATP6V1G1 NEURL4 USP14 STYX SMARCA5 AOPEP PLK4 MYCBP2 ZNF565 SMURF1 KLHDC3 MCUR1 CCNB1 SLC35F5 SSBP2 HDIP1 KDM4C RPS6KA2 TMEM53 BANP CCDC9 LCOR SENP8 ATP2C1 NXPE3 LTAP1 GINS4 CARS2 STIP1 IFRD1 SMARCA4 KDM4B USP42 ARNT IBA57 CLCC1 WIPI1 TWSG1 SERF2 CDC14A KLC1 WDR89 CDK8 SIRT5 MRPL50 DDX17 CNOT1 RAB6A CEP135 ABHD12 RAB3A CLSPN GOLGA5 DFFB AHCYL2 EIF5 DMAC2L ZNF721 ARL2BP TTC14 USP37 ICE1 DCAF4 TOP2A JAK2 CHP1 ZNF487 P4HB LNX2 HBP1 DNM1L CCDC138 RPRD2 VMAC UTP23 CCDC127 MPC1 ODAD3 ATF1 MEF2C PRKAR1A FCRLA VPS13B TFG TMEM97 GCFC2 GPX4 KIF27 GET4 ZNF398 TCF4 CCDC90B PRKACA CLPB PPM1D PJVK SMC4 STX7 LRRC40 SEL1L LRIF1 C2CD5 TEDC1 ADGRF3 CTPS1 TRAPPC6A NAA50 TARS2 CSDE1 PSMD9 ZNF862 PGAP1 MAN2C1 SKIL STAT2 MRPL38 PSEN1 MPLKIP RC3H2 RASA2 ATP5PD ZBTB1 OSBP PPP6R1 UBE2G1 KDM1B NAA30 TBC1D17 TSTD2 RELB CITED2 LETMD1 DORIP1 RAB40C SUGT1 VCP CELF1 MRPL18 XXYLT1 CPAP MXD1 GOLIM4 GSK3B SACM1L CSTF1 FAM193A PA2G4 DNAJB11 LIAS SFXN2 CACYBP SPTAN1 SH2B3 DENND4B STARD9 MRPS31 ACTR3 LRIG1 BSDC1 TMED7-TICAM2 CSNK1A1 ISG20 RABGGTB TRIP11 GMFG ANKRD27 RIMOC1 SIPA1L1 ADPRM NFE2L1 EIF2B4 LYRM2 NEMP1 PCYOX1 EED TFE3 MTDH CDC45 TSTD3P SKA2 PUM2 FOXRED1 NAMPT HECTD1 R3HDM1 CIC DENND6A PDK1 PITRM1 KGD4 USP9X MOB4 PIGN MAML1 GSDMA KCTD7 HMGCR RMND5A MTHFS PRMT7 CENPC MED21 ZNF76 ZNF846 TTC31 SF1 BRD3 TMEM50A UBAP2 FBXW11 RFX3 AMD1 NUDT2 TMEM70 FLYWCH1 TTLL5 HERPUD1 TNPO3 ISOC2 CCNG1 HNRNPD ARMH4 MYO5A SCYL3 PPWD1 ZNF799 POU2F2 RPL7L1 KBTBD3 PDCD2 SIRT1 DNAJC13 PPP4R3B WDR81 SAR1A TSNAXIP1 ELK4 GINM1 SRSF10 RWDD1 YJU2 KPNA2 GET3 HSPA8 DDX21 WEE1 RPS15A CHEK2 ANKRD16 EMD SLC25A32 THAP1 RAPGEF6 RICTOR DNAJC21 ZNF397 PTK2 SEC61A2 RINT1 FUNDC1 IRAK1BP1 CCNC TADA1 DNAJB4 INTS7 RAB2A RAP2A TMEM11 HCFC1 ZNF557 DIP2A SRGAP2 METTL21A CCT8 CYP20A1 ELK1 TRIP4 AHCTF1 CCNYL1 SUZ12 DGLUCY PNN SRSF3 CCDC18 MAP3K11 SUMO2 HAPSTR1 PABPN1 SACS METAP1D MLF2 HDLBP TMEM218 ESCO2 KAT6B ALDOA CARM1 RHOA BRMS1L RTN4 DEAF1 EIF5A FAM219A FER TXLNG REV3L RAB18 INO80C LARP4B CDNF MSH6 KPNA3 CLCN6 SPAST SYMPK LRP8 SCAF4 CDC42SE2 ZNF584 RNF138 KLLN PIP4P1 RTN3 QTGAL COQ10A CBLB EPRS1 PCYOX1L SLC17A5 MAP3K8 MMAB WDR74 KATNB1 SYT11 RPS11 IPO13 CCDC107 GSK3A POU2AF1 SF3B1 NUP43 QRICH1 MYBL1 SMIM20 UBR7 ANKZF1 MXD4 EEPD1 ZNF444 PRIMPOL ZNF286A PLEKHG2 HMG20A CAND1 PGRMC2 SPAG4 AIRIM ELMOD2 DDX10 CENPU PNRC2 MRPL45 H6PD MCM7 CREM ACTR10 PEX39 RBM39 EARS2 ZFAND6 BCAS3 ERMARD TSC22D2 ZNF451 SPOUT1 STARD6 ADNP VMA22 MANBA MARS2 THAP6 NUP42 VAPA TUT7 COPS4 AK7 ANP32E ZUP1 ANKRD54 MAP4K1 FAM76B ATP11C ZNF92 FOXN2 TSG101 ZWINT ZBED5 AMN1 POLR3G PDLIM5 MBTPS1 KLHL12 OSTF1 SMIM7 KLHL8 SNRPG HUWE1 ZNF644 COX20 DPYD CANX USP45 GGNBP2 ZNF18 PDCD6IP KLHL5 IFT122 ELMO2 GXYLT1 INTS8 PANK3 DCAF7 ARPC5 MBD6 SPG21 DTD1 BRPF1 LRTOMT NADK2 SDCCAG8 ORC6 EIF2S3 MRPL15 HDDC3 DKC1 USP39 BROX HINT2 EVI5L SLC30A1 EIF4ENIF1 NFYB XPO1 KLHL24 COQ8A PSMA3 NDUFAF6 SOS2 CCDC6 STAU2 SYNCRIP C2orf69 SASS6 CEP152 ARF6 KIAA0232 AKIRIN2 MDH1 DENND4A C16orf46 DBF4 BRCC3 SWSAP1 RBBP5 COA4 SMARCD2 MTFP1 PER1 CEP250 GYS2 HIP1 OMA1 RANGAP1 CDKN2C ASB7 HOMEZ ABCB10 DNAJB2 TOMM6 PPRC1 SRGAP2C SERTAD3 OTUD5 GORASP2 ARID1B SGCE CS HERC3 TP53I3 NCDN TTLL4 ZMYM5 MYNN TPRA1 PRR14L UBE2I ABI1 MRPL4 GARS1 DERL1 RAB1A TRMT61B MARCHF8 SAMTOR MAT2B CFAP251 MTR ASB8 WDR6 GLS QSOX2 PSPH HAT1 CAP1 TMEM230 USP16 RHOG KBTBD8 RSRP1 CTCF UTP18 WWP1 SF3B5 FUT8 FOXO3 TIGAR CCT2 C4orf46 NUF2 ZNF770 COXFA4 SRSF8 AMZ2 PBRM1 MRPL34 C6orf62 PDE12 NAT10 NUCB2 BLOC1S6 SMARCC1 IFT74 SAP18 USP20 FBXL12 MFN2 ZNF639 KDM3A RRBP1 PIBF1 RAB11A ANAPC13 PTRHD1 RNF103 TOR1AIP1 GOLPH3L RSRC2 DHRS13 NUDCD2 SNX12 RBX1 COX5A NR3C1 METAP2 OGG1 SAP130 SIN3A SKA3 PFKFB4 EBAG9 ERP29 GSPT1 MGAT2 TMEM68 DEDD AK6 DOP1A RBM14-RBM4 BBS7 STRN ATM MRTFA PARD6B PABPC1 KANSL1 WDFY2 RPSA PIAS4 SRGAP2B FAM20B GSTZ1 MTA2 PIKFYVE PSMG2 PTAR1 MDM4 SLC25A19 ATP5F1B SYNGR4 JUNB REPS1 CUL4A TRABD UFL1 CKS2 HINT3 AFF4 RBM27 TMEM126B HNRNPUL1 HADH APLF PPP1R12B PHF19 ELMO1 POU2F1 UBR2 ANKRA2 PCMTD1 CRY2 VPS26A HMGB2 EDEM3 ACTR2 METTL8 TRIM37 SNX13 EXOSC8 TDG POLR1A SLC35A5 MCEE SELENOF EMC2 SLC2A8 STK17A PPA2 SAMD4A NUDT21 TARBP1 NPM1 FAM174B RPS19 CYP51A1 ATP5MC2 SLC11A2 IKBIP TBL2 ANAPC10 ATXN7L3 TXNL1 WASL CFDP1 NFATC3 JUN XRCC6 ABR PIK3AP1 PHTF1 RABGEF1 ULK4 DDIAS HNRNPC RMND1 NUP88 ADIPOR2 PDSS2 ZNF250 SRSF4 CALR3 PDCD6 PPP2R3C PICALM CBX5 CCAR1 TAF5 WWOX FBXL4 ZNF787 CDC25A SBDS TMEM87B PSMD3 YY1 MON1B WDR12 AP3B1 FBXO5 MBNL3 SLBP CAST LIN54 IZUMO4 ATP1B3 NUS1 HSD11B1L ZFP1 UTP3 GTF2IRD2B NLK FBRS FEM1A ARL14EP TMEM127 TSN TMEM39A ORC4 DTD2 TMEM18 SLTM MOB1A SPATS2 NOSIP GORAB RPIA SAMHD1 MAP4 ZNF133 SNX3 ECT2 FAM220A CNOT3 MIB1 TSEN34 MAPK1IP1L RALBP1 CPEB3 NASP TMEM225B ELP6 F8 DARS2 SS18L2 HSPA9 ADPGK SEH1L PRPF39 TNFAIP8 CDK11A FNBP4 USP49 SRSF2 PCIF1 MFSD8 SLC25A42 TARBP2 ALMS1 PARPBP CAB39L CNST SAE1 CDKN2D SSH2 PPIB CEP68 PJA2 FBXO4 FNTA TRAPPC8 ADPRHL1 HSP90AA1 GRK5 CCR6 ZNF140 RCBTB2 RUFY2 ATAD2 CLDND2 PTPN12 IMPA2 RCOR1 TPR CCDC191 NXT1 ASH2L ZSCAN32 SPIN1 ESYT2 C9orf85 ZNF443 KCNQ5 NDUFAF3 SIAH2 NUCKS1 ZMIZ2 GMCL1 PSMC4 ZC3H15 ITGB3BP TRPM7 STRADB DAG1 CBFA2T2 AFG3L2 MSANTD4 FBXO46 RFX1 COPZ1 TAX1BP1 SPRYD7 PNPLA4 RAB14 RNF167 TMTC3 UBXN4 CFAP206 NANS PRKAG1 CLIC4 SETD9 AIFM1 ZKSCAN8 RAB5B SPTBN4 USP22 GOT1 RAB2B C2orf42 AMMECR1L METTL15 FBXO15 ANGEL2 TIMM44 MTHFD2 CISD2 LMNB1 KCNMB4 PGBD4 TXNDC11 C2orf15 CCNT1 CFL1 HIPK3 LCORL PAICS FEM1B RNF169 AP1AR GTPBP1 SCAMP4 CHD8 HDAC1 POLI BCLAF1 CEP120 SLC25A28 WBP2 FARP2 FASN RANBP2 PIK3R3 NUBP1 WDR19 PDCL3 USP3 COPG2 MAP1A CCDC34 TFB1M LUC7L3 EPC2 SH2B1 CLDND1 CXXC1 POLR2B MRPL1 TAB2 SEC11A RAD52 ZCCHC8 STXBP3 DPP8 DIAPH1 FAF1 SNRNP70 KLF13 KCNC3 YWHAG ZDHHC5 TCTN3 SNAPC1 MOSPD3 ARL13B ERBIN GZF1 TUBB4B PEX1 VAMP1 GUK1 KRAS FXR2 DAPP1 H2AC11 FMC1-LUC7L2 HNRNPK LRRC41 GRK6 PITPNB ZNF564 HNRNPU INSIG1 SETX PPP2R3B ADAM10 GTF3C2 PANK2 UPF2 DLGAP5 DCP1A AGFG2 FAABTP TASOR2 CNOT4 NUMB ZC3H6 PSAT1 ANAPC15 SACK1D FAM76A STAU1 TMEM167A P4HA1 WNK1 PCNA SEC23B VEZT JMJD1C PCNT KLHL26 SCAF11 ITGA4 PDS5A KMT5C MFN1 EIF4B VDAC3 KAZALD1 HSPA5 TMED4 GTPBP8 CDK4 ABHD3 H2AZ2 RBSN AGO3 NME7 UCHL5 FBXL5 CTBP1 HNRNPF CEP43 TLE4 PSMD8 GPBP1L1 KMT2E AP2A1 BABAM1 NOL11 SPATA1 EIF1 PUM1 TNFAIP1 MLEC SMIM13 ASMTL TESK1 CYB5A TMEM41B DNAJC17 ARV1 ANXA7 ZFAND4 TRAFD1 GTF2E2 DDX5 FAM162A ZBTB20 MGA VPS4B EGLN2 NOP58 TSLIG1 EVI5 DNAJB1 SRSF1 DHFR PPA1 PDIA4 KCTD9 PTPN2 HIVEP1 FRYL BIRC2 PIK3CB GRSF1 CARNMT1 BDH1 SEC22A DERL3 PTPN4 CDK5RAP3 LYSMD3 DLG4 KLHL27 ARIH2 SRSF11 ABL1 GOLGA1 HNRNPA0 MAPRE2 TTC21B PEX2 SREK1 SANBR RASGEF1B APEX1 FAM53C SLC33A1 TIAL1 MNT ZNF341 CEPT1 MCM6 MAPKBP1 ING1 NDC1 LARP7 SLC35E2B CC2D1B DEPDC4 TBCA STAM2 PI4KA MAP3K2 ANKRD12 DRG1 GEMIN2 MSMO1 ALDH16A1 FGFR1OP2 PAPSS1 FCHSD2 LSM1 GNE PDGFD GPT2 DCK ASXL2 MICU2 ZCWPW2 GBE1 WDHD1 ZNF25 COPS7A ZFC3H1 CCDC88A WDR4 MTCH2 RTN4IP1 CHCHD7 LNPEP SMPD4 EEA1 L3MBTL1 LRRC58 INPP5A DCAF16 SLC25A3 LPCAT3 BZW2 STAT3 ARHGAP5 STAG1 ETV5 FAM228B SP4 CHCHD3 ZBTB41 GMPS UBE2S FAM185A DNAAF10 ALDH5A1 SEC11C RAD9B NRL RALGAPA1 TCAF2 FANCA RETREG3 USP5 ESCO1 DTNBP1 DNAAF2 SLC36A4 CDC26 SLC27A1 TIGD4 ELL B3GALNT2 MORC3 OTUD4 SKAP2 NOCT TCAIM APIP KDM6A MAP3K7 ME2 CREBRF TMA16 CHD9 PPIL4 HERC4 RSF1 PCNP GPR137C BLTP3A ADK PIPOX SS18 ANKRD23 CDC27 H2AX SEC61B RAB10 AP4B1 SKI SPTLC2 CRLF3 PALS1 CNPY2 SLC25A33 CASP9 VKORC1L1 PRMT1 TMEM245 PNPLA8 ZNF563 TMBIM4 PARP2 USP11 PTBP1 ZBTB14 HMGB1 XRRA1 OPA3 NOL7 FNTB SPATA2L THEM4 CNIH1 FAM161B SLC38A6 SFPQ TESK2 TUBA1A HSPE1-MOB4 RGS2 ARL6IP1 C6orf89 DNAJA3 TSLIG3A CLCN3 WBP1 TMEM135 INPP5K PHF8 EIF1AX SPTY2D1 VGLL4 AKAP8L EAF2 ZKSCAN5 DAAM1 SLC25A36 MPV17L2 BCAR3 RBMXL1 ANKHD1-EIF4EBP3 USP1 FOSL2 HBS1L ARL6IP6 CFAP36 API5 CDKN2AIP XPR1 KDM2B HADHA TP53RK TEN1 TDP1 PIK3R1 XPC DAZAP2 EGR1 ZCCHC7 TNKS A1BG DPP9 ZNF3 GM2A UBP1 EXOC5 ALKBH7 PARP6 ZNF33B BDP1 POLD4 ZFYVE16 AGL TOP1 AP5S1 NT5C3A WDR3 KDM8 FGGY RNF44 C1GALT1 CCPG1 PAIP1 YBX1 MCM9 ACACA DHFR2 EEF1A1 PAGR1 CNBD2 RPS19BP1 PEMT WDR17 PGD HSD17B12 SEC14L1 NIPBL CD2AP NARS1 HSDL2 RDH14 TEF HMGCS1 FBXO24 E2F1 KPNA5 TBC1D8 AGA MACO1 RABGAP1 TMED1 CDKN3 ZSWIM6 ZSCAN5A NBN ST20-MTHFS ZNF367 ZHX3 SSX2IP TRIM24 RBKS MADD AIMP1 BRIX1 CZIB NHLRC3 DESI2 ZNF800 DPY19L3 HNRNPL BRIP1 CA13 EMSY OS9 CTNNBIP1 TBC1D5 IFT70A KLRG1 VPS37C SFI1 C6orf52 AKAP11 S100PBP MPHOSPH9 ZNF558 RPL27 MRPS27 CFAP410 BICDL1 LRRC42 EDEM1 RHEBL1 TMEM50B COMMD6 DENND4C HUS1 SLC25A25 STN1 CEP85 BICRAL TMEM222 METAP1 SWAP70 DDX42 USF3 ELF2 TXNDC9 GPR137 TSACC PDCD10 PHTF2 RASA1 FBXO45 RNF111 ACAA1 FBXO33 FXR1 DCUN1D4 ACBD5 HNRNPH3 ZNF589 CCNA2 ILF2 ANKRD37 RAB5C SLF2 PHF3 VHL SPAG7 PGAP2 RIC1 MTIF3 ABRAXAS1 RBM4 ASNS MAZ PSMG1 NAPEPLD C1QTNF3 ZCCHC17 DYNC1LI1 XPOT ABHD2 PPP3R1 PCCB ARHGAP35 PIN1 NUDT3 PRKAB2 SIK2 WDR47 TMEM168 NARF NME6 SUSD6 MAMSTR CRTAP ZNF706 ZNF672 SIVA1 COQ10B ACTL6A ORAI1 TMBIM6 CHTOP CHRAC1 SOD2 UBE2E3 LUC7L2 C18orf21 GOLT1B STAM CEP192 TNPO1 ATG5 CHMP5 OXSM KAT5 VPS35L TBCB PRDX1 SLAIN2 CETN3 GNA13 NSD2 PIK3R2 CEP97 BAZ2A NUFIP1 RAD50 CD55 WBP4 NRBP1 YWHAQ PPP1R21 NPTN ESRRA PPM1L COPS5 BAZ1B COX14 PTBP3 HNRNPR PMM1 BBS9 MAP3K3 AVL9 PKNOX1 ARSK BTBD10 SERTAD2 IQCH MIS18BP1 SLC39A6 MTTP PPIA DNAJC25 KATNAL1 MTMR4 PPP2CA ABCA7 UBXN2A STRAP OLA1 LARS1 ALKBH5 THAP5 ZNF335 C1GALT1C1 SRCAP HDAC6 KIF2A TARS1 SAP30 SZRD1 GPI COMTD1 C10orf143 FZR1 BAZ2B GATAD2A REV1 FOS TARS3 OARD1 ITGB1BP1 PISD THRAP3 AGTPBP1 AFG1L LRRC37A3 DRC8 BICD2 H2AC12 GABPA POC5 SPG11 USO1 ACTR1B PAX5 CCDC174 ZNRF2 COP1 DCP2 MRPS14 HEXIM1 RABL3 ANAPC1 LPIN2 AKAP10 TANK RTTN PHF6 VRK2 BBX TMEM106B SNX5 PTPN1 PELI1 CA5B MMS19 OIP5 KLF16 DYNC2I1 PPP2R1A FLYWCH2 KDM2A IFT57 CDC73 ATP5MC1 ZBTB2 FBXL13 MRPL54 AGPAT1 UBQLN1 CCDC13 RAD23B SNRNP25 DYRK1A LARP1 NFE2L2 ADISSP RPS12 RUFY3 RNF170 TSPAN17 VPS50 ISCA1 ASDURF NDUFB6 FEM1C AASDH RUVBL2 EID1 PWWP2A CBX3 ZFAT AHSA1 BRK1 LAP3 MTMR12 MAN1A2 MAD2L1 GSR STAMBPL1 PRKAB1 ALKBH8 MIER1 SDE2 DCAF1 SCLT1 MAX UGP2 ING3 DIABLO METTL9 ANKRD13A ABCD3 TIPIN BUB3 BCL2L1 TDP2 NDST2 NCAPG2 PRCC ZNF654 JPT1 BRF1 HLA-DMA PAPOLA CARD19 SLC35F2 CYCS SMG1 MMAA SHPRH MYH9 RNF13 SMDT1 PCM1 SLC71A1 CDK16 ZNF763 DPH3 MCM4 MICOS13 CEP350 PGK1 EMC9 OSGIN2 NFXL1 GLMN GART MEMO1 ATG10 IMMT RPS3A LTN1 ENSA TOB1 FSTL3 MRPL40 PCF11 ANKRD10 DIAPH3 ABCA5 SCFD2 ORC2 LTA4H PARP15 ACAP2 RAB28 CATSPER3 TMEM198 CYTH2 POLM ATP5MC3 NAP1L1 ZBTB3 CDCA7L BCL2L13 NAA35 TCF25 DUSP12 PLEKHJ1 RBPJ INTS4 SP1 ATP5PO UVSSA HEXIM2 PPP4R3A PPP2R5A DDHD2 ROCK1 GOLGB1 TAOK3 GATAD2B MBD2 ZBTB7A NCOA4 COPS3 EZH2 ERP44 U2AF2 ENY2 SP3 AP1S2 CCT7 SPCS3 CHAC2 SLC25A6 SPIN4 SREBF2 IQGAP1 PCNX4 ZNF219 VPS13A BCKDHB BKGD CKS1B GMNN UBE2Q1 ATP8A1 ZNF292 ZHX1-C8orf76 TRAPPC3 PCGF1 UBE2T CLN5 MAPK6 NKTR EFHB CHCHD5 PARK7 POLG2 UBTD2 MET GTPBP2 POLR3B DHODH EEF2KMT CCDC12 KDM4A KIF20B PIGP SMCHD1 GALK2 TTC32 NOL6 OCIAD1 OGDH WASF2 USP48 MEX3C CDK19 EYA3 AKAP1 CYP2R1 RASSF2 CHMP7 CCM2 STT3B ZNF384 AGPAT5 C12orf60 THAP8 RABEP2 ADSS2 NAPA KAT7 PHKB C12orf75 OSBPL11 ZBTB35 UHRF2 RPGRIP1L SFT2D3 SPRING1 INTS9 KANSL1L COMMD8 PER3 TRAPPC2 KHSRP CIP2A MAP3K9 SUCO EIF4E ACAT1 EHBP1 ZNF48 UBALD2 DELE1 GTPBP6 TDRKH CYP46A1 KPNA4 MGAT1 SEC31A MAP3K14 UBE4B PIAS1 RALY OSBPL3 FAM117B TFAM HDGFL2 CREBZF ZC3H7A PIM1 KIFAP3 RPL39L PPIL3 TRIM23 OXSR1 NMT1 ZNF574 LYRM7 CNOT8 MZT1 TYW3 CAMK2D RBM23 TMEM183A TOGARAM1 STIL RNF38 PMS1 ITPR2 TADA2A QTMAN PPP6R3 NCOA7 LRP10 ASXL1 ATR AKT2 TPP2 LIX1L MAP9 ZBTB18 NGDN NRDC CNGA4 SDHAF3 ADAM17 MCTP2 CGRRF1 HINT1 SERBP1 NR1H2 TCERG1 TINF2 P3H1 RBM33 METTL13 SMAD2 FIS1 GGA1 PSME3IP1 YME1L1 METTL3 ADI1 USP32 GLIPR1L2 TUBD1 SFR1 WDR41 SIPA1L3 RBM25 PPM1A COQ7 VPS4A H3-3A SWT1 GK ZMPSTE24 NFIA ZNF837 MYPOP DNPEP NFX1 AP4S1 TM2D2 TSPYL1 DOP1B SAXO6 KANSL2 LYPLA1 SKP2 POLN BBS12 CAT RMDN1 RNF6 TAF15 CAPZA2 TPGS2 INTS10 GANC CCDC82 SERP1 INAFM1 USP25 INIP RCL1 CDK2AP2 LARP1B HSPA4 RFWD3 DDX59 NSUN6 SPRYD3 NDUFV3 TDRD3 PPCS IFNAR1 CIPC GFOD1 NADK CLTC RIOK2 ZC3H8 LAMTOR4 CNPY3 FAM133B IFT27 NF2 FBXO34 PRMT3 PMS2 YEATS4 C5orf24

Column: 41467_2023_39990_MOESM6_ESM.xlsx-Fig_5e-Figure_5e; 41467_2023_39990_MOESM6_ESM.xlsx-Fig_5e-Unnamed_8; 41467_2023_39990_MOESM6_ESM.xlsx-Fig_5f-Figure_5f; 41467_2023_39990_MOESM6_ESM.xlsx-Fig_5f-Unnamed_6
Genes (7): GPT2 SLC1A5 SHMT1 ETF1 SLC7A5 LDLR PSAT1

Column: 41467_2023_39990_MOESM6_ESM.xlsx-Fig_5e-Unnamed_4
Genes (8): ETF1 MEN1 PSAT1 SHMT1 GPT2 SLC7A5 LDLR SLC1A5

Column: 41467_2023_39990_MOESM6_ESM.xlsx-Fig_6a-Figure_6a
Genes (727): BTN3A1 MAPKAPK2 GPRIN3 DPY19L1 JAK2 ZFP36L1 NMI PRNP TRIM66 GATM RTP4 EPB41L1 MEIS1 PDE4B JAK1 MYO6 CAT SLC23A2 STAT2 HSPA4L THBS4 IFI6 CNR1 CDC42EP3 ADA2 PATL2 GOLIM4 ATP11A ZNF362 CHGB UTRN IL13RA1 ADRB2 MAP2 DSTYK CCDC122 TFDP2 TMEM117 HMGB3 TSHR PDZD8 AFDN SPAG1 KIZ RIN2 DUSP10 AGPAT4 CHST2 HYCC1 CLTCL1 ADGRG5 ARMH1 FAM43A DEPTOR LAMC1 GPCPD1 ELAPOR2 WNT5A CPEB4 NT5DC3 PLEKHH1 RASSF4 ACP6 KLHL24 MRTFB TNFSF8 GPR65 PARP8 B4GALT6 MX1 CCDC194 SOX9 DISC1 CAPG ACSL1 SFMBT1 IFIH1 STXBP1 SYNE2 KLF7 SLC39A10 AGO4 SPOCK1 CECR2 SGK3 ATP8B2 CARD6 RASA3 TIGD2 CLMB SNN MS4A1 EEIG1 ADAM28 PTMS ARHGAP12 SDCBP UBE2D1 SRGAP3 SPARC JARID2 FZD7 HSD17B11 AMPD3 RIMS3 GPR137C VLDLR CSF2RB SPTBN1 DTX3L CALCOCO1 SERPINB9 ZDHHC2 SERPINE2 SIX1 FNDC1 RAP1A PLCB2 VIPR1 FLNB DMXL2 SPATA31H1 NEDD9 SPRED2 FGD2 ZCCHC24 RGS13 RNF24 TTC8 WNK2 TBC1D1 DENND3 SLC16A4 CDIN1 CREBRF FZD1 DENND1B LMO2 C4orf33 SPPL2A ZEB2 CYP2R1 KCNQ1 LYSMD2 ACER3 SOX5 N4BP2L1 CRTC3 ECI2 LGALSL TMX4 ATOSA FAM234B ABCA1 PLP1 OASL SEMA4F LGALS9 ADD3 ANKRD7 FLG TANC2 PPFIBP2 RNF144B CORO2B HMGN5 MAP4K3 SSBP3 SAYSD1 ZMYND11 TRIM21 LBH LRP5 AFF1 SESN3 ZBTB18 NFKB1 GRK3 EIF2AK2 TBC1D9 TLR7 FHOD3 SH3YL1 MED13L PAK1 ST8SIA1 MAPK8 CA13 PRKCA SLC9C1 PLEKHB1 ARFGAP3 GALC FAIM2 CD99L2 USP18 LAMP3 TUBA8 TMEM63A CD40 SLC26A2 TTC9 ANO6 TMEM64 FAM228B RYBP TSHZ1 PCCA RALGPS1 NEO1 CLYBL ST7 ACO1 WDFY2 SLITRK6 PIP4K2A DISP3 CCSAP GSTA4 CYP2U1 FUT8 BTG1 PDE4D SNX29 STAT1 MALT1 CCDC126 GAA GCNT1 CASP4 EEIG2 LRCH1 SNX18 FRRS1 KIF5C MROH2A DOP1B TSC22D1 NPAS3 MCC ZNF277 NIPSNAP3A COL9A2 CCDC180 MRO MVB12B AFF3 PCTP MSRB2 SLC12A6 KYNU ST8SIA4 ZNF395 OAS1 TRIM38 LRP11 ZBTB10 PCGF5 CTNNA1 SLC25A42 ZNF280D PROX1 TMEM130 ARHGAP18 TMTC2 STK33 SLC2A5 SRPK2 FAM184A DSTN DSC1 PMAIP1 AGTRAP NOTCH1 ABHD17C TMEM132B HDAC9 DZIP3 HEPACAM2 ZBTB38 GKAP1 CALD1 F13A1 IFI44L MME RCAN3 RECK SCARB2 HABP4 PLAG1 DCN KIF1B PTPRM KCTD12 JAML AP1S2 IGIP TPK1 GAPT DHX58 RAPGEF1 REEP3 EPHB1 ACSS1 NOL4 GAB2 VNN2 BEX2 MBNL2 SP140 TP73 SLC25A29 GNB4 FADS3 ASB13 SCD5 PXN CMBL CREB5 LIPA FZD3 PRXL2A LY96 PPM1K PPP3CA ABCA5 SLC22A5 STK3 RALGAPA2 ARHGAP44 ZDBF2 ILDR2 GALNT8 NUDT7 PMEPA1 SETBP1 ADGRB2 NBPF3 PKIA MEIS3 TLN2 SAMHD1 DDX60 RSAD2 FOXO3 ALDH3A2 ANKRD33B BMPR2 WDFY1 DUSP6 INTS6L PARP15 PARP9 ZNF449 PDCD4 TCEAL9 F8 SLC4A8 XYLT1 SYNPO2 SLC35D1 FYB1 AMIGO2 CCDC112 PURA PDK3 CDKN2C LPP PAIP2B KCNMA1 KLHDC7B GNPTAB CD70 CCDC71L ARL15 PTCH1 ROCK2 CEP126 UGCG C1QTNF6 PLAGL1 EPSTI1 ELK3 CYTH3 GPR137B USP12 SLC44A1 BBS10 UBL3 ITPR1 KDM7A SAMD9 C1orf198 CYTH1 WSB2 HOXB3 ID2 NIPAL2 SMAD3 NCOA3 SCN8A TCEAL3 SLC6A16 NBPF1 ZMAT1 UBA7 ZNF608 NT5DC1 MT1F GALNT2 MX2 RNF19A PGF HLA-C RFFL B4GALT1 FER TECPR2 ARSB NFIA TMT1A SLC19A2 FLI1 TCL1A DSG4 KLHL29 CMIP SPOCK2 PTPN4 DIXDC1 NIPA1 AIM2 OAS3 TCP11L2 CEP170B SYNPO POLI MLLT3 SLC46A3 IDNK OAS2 NPL WASHC3 MOV10 ARHGEF6 SH2D6 CYSLTR1 TMEM14A SFXN5 ITGAV NT5C3A PRKD3 CYTH4 KIAA1210 NOTCH2 CRYBG3 LDLRAD3 PPFIBP1 MARK1 GRM1 CCDC3 ZBP1 GPD2 FAM227B SAMD9L CDH23 GLYATL1B GLCCI1 MACROD2 MBNL3 XAF1 LRRC1 DUSP22 AUTS2 DHRS9 TMEM100 RHOC FMNL3 ZNF862 BMI1 CAVIN2 IFI16 TPM1 SH3BP5 TMOD2 RESF1 PLXNB2 BTBD9 FOXN3 RALB CCDC9B ROBO3 IFI44 APOLD1 VAT1L ANXA10 RIGI RBM43 CCNG2 SYTL1 PARP14 VOPP1 CSNK1G3 SECISBP2L KLHL6 PRR15L SPP1 DGAT2 TXNIP CTNNBIP1 LSP1 ATP2B1 SATB2 KIF13B MYO18A NEDD4L SMYD2 RASSF6 SLC4A4 GFI1B ODF2L SIPA1L1 TSPAN33 PTGR3 TET2 LRRK2 CASP1 RPS6KA5 OLFML1 PECAM1 STRADB CCDC146 MYO3B CCSER2 PRKCI TMEM65 NCOA1 CTSB TRIO KLHDC8B S100A10 KLHL14 TRAF5 FAM107B AMDHD1 WDR17 TPMT PPP1R13B BNIP3L C4orf50 NCOA2 SERPINA9 NAB1 DAB1 PPP1R3B SLC9A9 PIK3R3 CILK1 BMX EPB41L2 CTSH CPNE5 CORO1C MAST4 RAB8B MACC1 TSGA10 ARLN CDK19 FAM117B CXCR4 LRP4 LTA4H KMO NPC2 PRKAR2B AIG1 QPRT ISG15 NUDT14 TAB2 MYB NBEA RNF213 ZNF703 WASHC4 AHNAK2 DAAM1 SYT16 GALNT3 GIMAP2 PBX3 BCORL1 LGALS3BP E2F7 FAM168A IFI35 STX3 CD86 GLIPR2 MYBPHL TMOD3 SEMA4B CLIP1 CLSTN3 CLCN5 PRKCB NEDD4 NDFIP1 P2RY10 HSH2D CRMP1 DENND5B GALNT10 SAV1 RGS18 APOL6 SPMIP4 MACF1 TAPT1 FBXO39 ZC3H6 ALPK1 PTPN12 PEAK1 CTDSP2 DGKH ID3 SOX30 MPEG1 EPB41 C5 VAV3 HACD4 IFIT5 CMPK2 METAP1D PAPLN APOL2 MAP3K5 NFATC4 RREB1 CALCOCO2 SNAI2 MAP4K4 LIMS1 PARP11 LHFPL2 IGLL5 CASP10 SLC41A1 TASL HIP1R ABAT AQP2 SMTNL1 TMEM170B ADAMTS13 YPEL5 PCNX1 INPP4A TBL1X FAM81A CELSR2 AICDA TRDMT1 MAN2A1 HERC6 CLGN RHBDF2 CD38 KIFAP3 PRKX MVP APCDD1 KLHL13 ATP2B2 SERINC5 CEP85L TSPAN14 CDKN1A SLC25A43 ADPRH RABGAP1L SIDT1 SESN1 DOCK9 PLCXD2 THNSL2 RAB29 GPHN OAF STARD4 MGST3 CARD16 EFR3A FBXO15 GAS2L3 ARHGEF3 ADAM22 HPCAL1 TGFBR1 RAB11FIP4 DENND5A TUBB4A FCRL3 UMODL1 UBE2E2 MAP10 SRGN ENPP4 WIPI1 PIK3C2B PNRC1 PLSCR1 PDZRN4 BACH2 USP53 YPEL2 LMO4 MAP3K21 MVB12A TAGAP CLMN GALNT12 DDX60L ALCAM

Column: 41467_2023_39990_MOESM6_ESM.xlsx-Fig_6a-Unnamed_8
Genes (301): TTLL12 SEMA4C PKMYT1 MYG1 CD320 MYC PMPCA PRR7 RNF25 CCDC124 P4HTM NUDC FASN UBXN11 AMN ACAP3 CLPP LRP2 TBL3 FASTKD4 MCM2 NAB2 TELO2 GTPBP3 EME2 CCDC137 SINHCAF TIMM44 NUDT16L1 CARMIL2 ATAD3B SLC29A1 NOC4L GCDH IKBKE RRP9 CARM1 SGTA MRPL21 ACD XAB2 TUSC2 CDH12 MRPS34 PNPLA2 FERMT3 CENPX MIIP PER1 GRPEL1 MYBBP1A POLD1 ZMYND19 RPS19BP1 DVL1 CNOT12 KCNAB3 TPRN POLRMT RAB3A ZNHIT2 MKNK2 ST6GALNAC4 TMEM201 IFRD2 PGAM5 FOXRED1 FARSA TCEA2 PUS1 AMPD2 CDC25A ACOT7 NT5DC2 ALYREF LETM1 HGH1 METRN SLC52A2 PARD6A DDX51 NCKIPSD IGLL1 MTHFD1L BYSL NUMBL THOP1 ATAD3A H2AX TONSL NOS3 RGL4 TAMALIN ABI3 TEDC1 ARVCF MYBL2 GPS1 LONP1 RABAC1 NAP1L4 NEURL4 ZNF598 ZNF696 AIP PLK3 SLC25A19 PRKCD SLC3A2 KLF16 ITGB2 WDR62 CCDC51 BOP1 TIMM13 RPUSD1 EXOSC4 MAP7D1 TRMT1 DOT1L TRIP13 WDR4 ENDOG EIF3C DUSP2 NXT1 GAPDH TERT ZFP36L2 RPUSD2 RCC1L UBL4A YDJC NFKBIB AMH MAP2K3 RECQL4 XBP1 SAMD10 CPLX1 MPV17L2 PPP1R35 SLC1A5 SCRT1 PHF5A CPTP CLTB MEX3D TSR3 MRM3 MAP1S ITPRIPL1 DLGAP3 TRMT2A KATNB1 CRELD2 ANKRD13B NBEAL2 CHTF18 ADISSP SCARB1 SDF2L1 MIXL1 FHOD1 DUS3L SLC25A22 CBARP SURF2 TSFM SARM1 MED22 LRRC45 PPRC1 RUVBL1 KLHL18 TACO1 SLX9 MAFK ADAM15 CDC37 CEBPD RUVBL2 GADD45GIP1 CENPV PIM3 CTU2 DDX24 SLC39A4 MRPS2 STUB1 SAC3D1 TMEM161A GNPDA1 CTU1 AURKAIP1 SRM WDR74 NSMF NME3 TIMM10 RGS9 E2F1 DOHH GUK1 POLR3K H2BC12 NDUFAF8 SLC7A5 FAM131A DDX39A WDR18 COMTD1 ANTKMT MRPS26 IDH3B TCOF1 NTHL1 NOC2L RNF126 SLC75A1 TUFM NDUFAF3 CDC45 NAGPA CCDC86 COL23A1 DHRS13 SLC43A1 SBF1 SORD AMDHD2 IMPDH1 SH2B2 CHAF1A SF3A2 CLUH TRMT61A SLC10A3 SIVA1 ZNRD2 DPH2 SNX22 CAPN15 CENPM CDT1 HPS6 TUBA4A TWF2 TSEN54 SLC19A1 PLOD1 TRAP1 ISYNA1 CCDC85B SLX1B ORC1 FKBP4 ADRM1 FAM174C TMEM160 LYAR ATP5F1D TIMM50 RCE1 PPIF EHD1 TRAF2 CCDC106 NOLC1 HIC1 TOMM40 PDE3A SLC1A4 SLC43A3 GMPPB EDC4 SYNGR1 MRPL37 B4GALT2 SAPCD2 NCLN PES1 SLC17A9 SAMD1 TRAF4 SNAPC4 NPM3 WDR90 MRPL4 TRIP6 MRPL55 SDHAF1 PPP1R12C RRP7A PGP BCAS4 STX10 MIGA2 PFKP RRP1 FAM167A

Column: 41467_2023_39990_MOESM6_ESM.xlsx-Fig_6a-Unnamed_16
Genes (262): SLC2A5 QPRT SPOCK2 CNR1 KCNQ4 AMPD3 MTHFR DYRK1B RNF213 IGSF9B PPP1R15A MYL5 TAGAP HLA-A MVP CLTCL1 TSC22D3 IGLL5 IFI6 CD38 IFI44L RIGI AGPAT2 CTDSP2 FAM43A PYCARD CALHM1 RASSF6 LGALS9 OPLAH LDLRAD3 SNN DAAM1 CECR2 SLC6A16 CIMAP1B KLHDC7B ZNF703 CCNG2 MXD4 BLVRB PRKCB CTNNBIP1 AGTRAP EPSTI1 APCDD1 SESN3 C11orf68 COXFA4L2 DDIT4 ESR2 AEBP1 LRP10 FOXO3 IFT122 GSN MYD88 EPB41L1 SERPINE2 C4orf50 FBRSL1 JUN CLSTN3 DLG4 PARP10 CNP SMIM29 PML HELZ2 VSIG10L WNT5A SH2D6 TMOD2 CAPN14 CCDC74A UBE2L6 CD68 CD1C SLC6A9 MSRB2 MVB12A IDUA LPAR2 TNFSF9 RHOBTB2 CCDC194 APC2 PARP12 STAT2 SPON2 RHBDF2 CLMN MRO SAT1 CNR2 FBXL16 MBP PTPRM SEMA4B MPEG1 PLCB2 CALCOCO1 LRP5 EMP3 S100A11 SHFL PPP2R5B FURIN ABCD1 LGALS3BP PGGHG SHISA5 CRMP1 DPH1 ISG15 FHOD3 MYO1G CMPK2 FZD1 ZBP1 PTPRE TRIM21 CHST2 AGRN PNRC1 MX1 SAMD9L HGSNAT HDAC5 CD40 GRN PGF LGALS14 OAS2 NRBP2 ARID3A LGALS1 KLHDC8B TCP11L2 DHX58 RSAD2 TTC21A TRPM5 SLC2A6 ORAI3 APOL2 UNC93B1 JAML ABCA1 IFIT5 TMEM130 BST2 WNK2 HPCAL1 JUND RIN2 ADGRG5 KLHL24 HLA-C DDX60 SOX9 NUDT14 PTMS NR1H2 NOTCH1 FPR1 MOV10 SNAI2 RBM43 DNASE2 PPM1K NCF4 IFI44 POLM CDH23 RTP4 ARHGAP44 TRIM5 TNNT1 FGD2 HSH2D PBXIP1 SAMD9 IFITM2 PARP9 ACSF2 EEIG1 P2RY10 LDB3 ISG20 CASP4 PROX1 CD86 TSC22D1 CAMP IFI35 ROGDI YPEL3 OAS1 NQO1 TRIM25 LZTS3 NEDD4L FAIM2 PPFIA3 ANXA10 TAS1R3 IFI16 MYBPC2 SEMA4F OAS3 XAF1 FCRL3 IFIH1 SERPINB9 CPT1A GMIP APLP1 THBS3 SIGIRR PIK3IP1 DTX3L SP140 LHFPL2 ARMH1 MAST4 LSP1 PARP14 OASL ST8SIA1 MCC BMX OVOL3 BSN UBA7 DDX60L MT1B USP18 PECAM1 MVB12B NMI YPEL5 HLA-B CSF2RB AGPAT4 CYTH4 ABCA7 GIMAP2 HERC6 ID2 AHNAK2 STAT1 MX2 GALNS RABEP2 RPS6KL1 ADA2 SMTNL1 PLSCR1 PRR15L TRANK1 TLR7

Column: 41467_2023_39990_MOESM6_ESM.xlsx-Fig_6a-Unnamed_24
Genes (66): CEBPD SLF1 CHORDC1 KHDRBS2 DCPH1 CACYBP UBE2Q2 CBX3 CTNNAL1 KLHL23 CDH22 DSCC1 MEF2C KIF18A MIXL1 CDH12 HSPA8 TACC1 TIFA AP3S1 BCAT1 BCAP29 TSPOAP1 C12orf75 BAG2 INA RGS9 DENND4A BTG3 CRYBG1 EGR1 POLR3G LARP1B GRB14 MAMLD1 SASS6 LRIG1 NFKB1 PSMG1 PRKACB MPC2 SLC39A8 INPP5A MAPK10 EIF3C OSGIN2 SLC26A3 FKBP5 COCH STXBP5 KLHL8 GMPS SSBP2 SREK1IP1 NAP1L4 ORC4 SMS GNPNAT1 CCNE2 SHOX2 ESCO2 PM20D2 CLIC4 CDCA7 SNX10 UCHL5
